Source: Rummagene, which extracts columns of genes from supplementary tables. Genes are given as human symbols even where the study used another organism, and not in the table's order.

Genes (22): CEACAM16, COL11A1, COL4A5, DIABLO, ELMOD3, FGFR1, GIPC3, GRHL2, HSD17B4, KCNQ4, LRTOMT, MYH9, NDP, OTOF, PCDH9, POU4F3, RDX, SIX1, SMPX, TECTA, TMPRSS4, USH1C
Column: MGG3-8-e1128-s001.docx-0-ACTG1
Caption: using a customized panel (MyGenostics), which was designed to capture 159 known genes (Table **S1**)  Click here for additional data file

Genes (22): CHD7, COL11A2, COL4A6, DIAPH1, ESPN, FGFR3, GJB1, GRXCR1, IL13, KITLG, MARVELD2, MYO15A, NDRG1, OTOG, PDZD7, PROK2, RPGR, SIX5, SNAI2, TIMM8A, TNC, USH1G
Column: MGG3-8-e1128-s001.docx-0-ADGRV1
Caption: using a customized panel (MyGenostics), which was designed to capture 159 known genes (Table **S1**)  Click here for additional data file

Genes (21): CIB2, COL1A1, COL9A1, DIAPH3, ESRRB, FLNA, GJB2, HARS1, ILDR1, KRT9, MYO1A, NEFL, OTOGL, PMP22, PROKR2, SALL1, SLC17A8, SOX10, TJP2, TPRN, USH2A
Column: MGG3-8-e1128-s001.docx-0-ALX3
Caption: using a customized panel (MyGenostics), which was designed to capture 159 known genes (Table **S1**)  Click here for additional data file

Genes (22): CLDN14, COL1A2, COL9A2, DSPP, EYA1, FOXI1, GJB3, HARS2, KARS1, LAMA3, MITF, MYO1E, NELL2, P2RX2, PNPT1, PRPS1, SALL4, SLC19A2, STRC, TMC1, TRIOBP, WFS1
Column: MGG3-8-e1128-s001.docx-0-BSND
Caption: using a customized panel (MyGenostics), which was designed to capture 159 known genes (Table **S1**)  Click here for additional data file

Genes (22): CLPP, COL2A1, CRYM, ECM1, EYA4, FREM1, GJB6, HGF, KCNE1, LARS2, MPZ, MYO3A, NF2, PABPN1, POLR1C, PTPN11, SEC23A, SLC26A4, TBC1D24, TMEM126A, TRMU, WHRN
Column: MGG3-8-e1128-s001.docx-0-CABP2
Caption: using a customized panel (MyGenostics), which was designed to capture 159 known genes (Table **S1**)  Click here for additional data file

Genes (21): CLRN1, COL4A3, EDN3, FGF3, FXN, GLYAT, GSDME, HMX1, KCNJ10, LHFPL5, MSRB3, MYO6, OPA1, PAX3, POLR1D, PTPRQ, SEMA3E, SLC26A5, TCIRG1, TMIE, TSPEAR
Column: MGG3-8-e1128-s001.docx-0-CCDC50
Caption: using a customized panel (MyGenostics), which was designed to capture 159 known genes (Table **S1**)  Click here for additional data file

Genes (21): COCH, COL4A4, EDNRB, FGF8, GATA3, GPSM2, HOXA2, KCNQ1, LOXHD1, MYH14, MYO7A, OTOA, PCDH15, PJVK, POU3F4, PTPRR, SERPINB6, SMAD4, TCOF1, TMPRSS3, TYR
Column: MGG3-8-e1128-s001.docx-0-CDH23
Caption: using a customized panel (MyGenostics), which was designed to capture 159 known genes (Table **S1**)  Click here for additional data file

Paper: PMC7057110
